Paper: PMC12861080
Source: Rummagene, which extracts columns of genes from supplementary tables. Genes are given as human symbols even where the study used another organism, and not in the table's order.

Column: revised_supplementary_files_ziag004(1).docx-1-Product_name
Genes (5): ADAMTS5, MAP1LC3B, MMP13, PINK1, USP34
